Paper: PMC4330945
Gene lists read by software from the paper's tables and supplementary files (Rummagene). Names were converted to human gene symbols, whatever the organism studied; row order is not kept.

Column: BMRI2015-862461.nxml--Proteins_or_signaling_pathways_interact_with_NEK2A
Caption: studies have demonstrated that NEK2A involves various signaling in a broad range of cancers (**Table 3**)  Signaling involved in the tumorigenic function of NEK2AUpstream of NEK2AMAPK pathwayMST2PLK1CDK4Downstream of NEK2ACDC20MAD2HEC1TRF1AKTβ-CateninABCB1ABCC1ABCG2BADPUMABCL-XLMCL-1PARPCaspase-3Caspase-8Caspase-9RBHistone H3 (p-Ser10)
Genes (13): BAD, PLK1, BBC3, TERF1, ABCB1, CDK4, STK3, RB1, AKT1, CDC20, ABCC1, ABCG2, NDC80
